Gene lists read by software from the paper's tables and supplementary files (Rummagene). Names were converted to human gene symbols, whatever the organism studied; row order is not kept.

Genes (91): ABHD18, ADGRA1, ADIPOR1, ADRA1B, AGRN, ALX4, ARMH4, ATP1B3, ATP5IF1, BLOC1S3, BRMS1, C16orf82, C1QTNF9, CADPS, CASKIN1, CCNDBP1, CCR3, CD300A, CD81, CELSR1, CETP, CGB2, COL4A2, CPSF4, CRAT, CREBBP, CSMD1, DCAF4L2, DOC2A, DOCK3, DSE, EDAR, ELOVL5, EPYC, FAM229B, FKBP2, FOXO1, FRMD5, GSK3B, H1-4, ICE2, INTS11, IRF3, KIF22, KIF3A, KLHL10, KLHL9, LDHD, LIPC, LIPG, MAGI1, MEGF6, MFNG, MS4A8, MTHFR, MYOT, NFIA, NPPA, NTSR1, NUDT5, OR2AE1, OR56B4, PAIP2B, PDZK1IP1, PLTP, PPM1A, PSG3, RAD54L, RIC3, RNF112, RNF40, ROR2, RRS1, S1PR1, SHPK, SIGLEC7, SKIC3, SLC12A2, SLC7A6, SMAD9, SMC2, SPRY1, STK3, STX12, SYNE1, TAB1, TAS2R3, TLR5, TNFAIP8, TRIM22, ZBTB47
Column: pgen.1005965.s019.xlsx-TableS11-Table_S11_P-values_of_significantly_interacted_genes_with_HDL_LDL_SBP_DBP_and_TOTCHOL_after_adjusting_for_sex_age_and_population_stratification_via_5_PCs
Caption: influencing five traits with P-values < 1.96×10−10 which were calculated using the MFRG model (**S11 Table**)  P-values of significantly interacted genes with HDL, LDL, SBP, DBP and TOTCHOL.(XLSX)  Click here for additional data file

Genes (107): ABHD18, ADORA3, ADRA1B, ALX4, ARFIP1, ASPNAT, BANF2, BLOC1S3, BRAP, BRMS1, C16orf82, C1QTNF9, CADPS, CAMK1, CCDC122, CCNDBP1, CD160, CD81, CDC14B, CES2, CETP, CGB2, CHSY1, COX7A2, CSMD1, CYB5D1, DIPK1C, DKK2, DNAJB14, DOCK3, DSE, EIF3M, ETFDH, FAM13C, FAM229B, FBXO7, FKBP2, FOXO1, FRMD5, GSK3B, HAUS1, ICE2, INTS11, IRF2BPL, JUNB, KCNV1, KIF3A, KLK6, LHX3, MACO1, MAGI1, MAPK1IP1L, MEGF6, MESP2, MRAP, MZT2A, NAA15, NBPF1, NFIA, NKAIN4, NR1I3, NRG1, NUDT5, OR2AE1, OR56B4, P2RY1, PAIP2B, PDCD1LG2, PDE4DIP, PDZK1IP1, PHF3, PPM1A, PPRC1, PSG3, PSG6, PSMD1, QNG1, RAB6A, RFC4, RNASE10, RNF113B, ROR2, RRS1, RYR3, S1PR1, SECTM1, SERINC3, SH2B3, SLC7A6, SORCS2, SPRY1, STK3, STX12, SUCLA2, TAS2R3, TET3, TIGD4, TNFAIP8, TOMM34, TRIM22, VRK2, ZAP70, ZBTB47, ZNF32, ZNF827, ZRANB1, ZSWIM1
Column: pgen.1005965.s019.xlsx-TableS11-Unnamed_2

Genes (47): ADRA1B, ALX4, CASKIN1, CD300A, CELSR1, CETP, CGB2, CHSY1, COL4A2, CRAT, CREBBP, CSMD1, DCAF4L2, DOC2A, DOCK3, DSE, FRMD5, GSS, H1-4, ICE2, KIF22, KIF3A, LILRA5, LRRC14, MAGI1, MFNG, MPG, MS4A8, MYOT, NTSR1, NUDT14, PLTP, PPM1A, PSG6, RNF112, RNF40, RTN4RL1, SHPK, SIGLEC7, SLC7A6, SMAD9, SNTB1, STK3, SYNE1, TAB1, TRIM22, VPS26C
Column: pgen.1005965.s018.xlsx-TableS10-Table_S10_P-values_of_significantly_interacted_genes_with_HDL_and_LDL_adjusted_for_sex_age_population_stratification
Caption: the MFRG model and simultaneously analyzing interaction of inverse normally transformed HDL and LDL (**S10 Table**)  P-values of significantly interacted genes with HDL and LDL.(XLSX)  Click here for additional data file

Genes (42): ADGRA1, ADORA3, ANKRD23, CAMK1, CDC14B, CHSY1, CSMD1, DKK2, DNAJB14, DOCK3, DSE, EIF3A, ETFDH, FRMD5, GSK3B, INTS11, KIF3A, MACO1, MEGF6, MZT2A, NAA15, NBPF1, NRG1, PAIP2B, PDE4DIP, PHF3, PPRC1, PSMD1, RAG1, RYR3, SH2B3, SLC8A3, SORCS2, SPRY1, STK3, TET3, TNFAIP8, TRIM22, VRK2, ZAP70, ZBTB47, ZNF827
Column: pgen.1005965.s018.xlsx-TableS10-Unnamed_2

Paper: PMC4841563
